Paper: PMC12318008 (part 2 of 2)
Source: Rummagene, which extracts columns of genes from supplementary tables. Genes are given as human symbols even where the study used another organism, and not in the table's order.

Column: 41467_2025_62252_MOESM3_ESM.xlsx-1D-regulator
Genes (44): BHLHE40, CEBPB, CHD1, CHD2, CTCF, E2F4, ELF1, EP300, ETS1, FLI1, GABPA, GATA1, HCFC1, IRF4, JUND, KAT2A, MAFK, MAX, MAZ, MEF2A, MXI1, MYB, MYC, MYOD1, MYOG, NANOG, NELFE, NRF1, POLR2A, POU5F1, RAD21, RCOR1, SIN3A, SMC3, TAL1, TBP, TCF12, UBTF, USF1, USF2, ZC3H11A, ZKSCAN1, ZMIZ1, ZNF384

Column: 41467_2025_62252_MOESM3_ESM.xlsx-1E-regulator
Genes (1343): ADNP, AEBP2, AFF1, AFF4, AGO1, AGO2, AHDC1, AHR, AHRR, AICDA, AKAP8, AKNA, ALKBH1, ALYREF, APC, APOBEC3B, AR, ARHGAP35, ARID1A, ARID1B, ARID2, ARID3A, ARID3B, ARID4A, ARID4B, ARID5B, ARNT, ARNT2, ARRB1, ASCL1, ASF1A, ASH1L, ASH2L, ASXL1, ASXL2, ASXL3, ATAD3A, ATF1, ATF2, ATF3, ATF4, ATF5, ATF6, ATF7, ATM, ATOH1, ATOH8, ATR, ATRX, ATXN7L3, BACC1, BACH1, BACH2, BANP, BAP1, BARX1, BATF, BATF3, BCL10, BCL11A, BCL11B, BCL3, BCL6, BCL6B, BCL9, BCLAF1, BCOR, BDP1, BHLHE40, BICRA, BMAL1, BMI1, BPTF, BRAF, BRCA1, BRCA2, BRD1, BRD2, BRD3, BRD4, BRD7, BRD9, BRF1, BRF2, CAMTA2, CARM1, CASZ1, CAVIN1, CBFA2T2, CBFA2T3, CBFB, CBLL2, CBX1, CBX2, CBX3, CBX4, CBX5, CBX6, CBX7, CBX8, CC2D1A, CCAR2, CCND2, CCNT2, CD74, CDC5L, CDC73, CDCA5, CDK12, CDK2, CDK6, CDK7, CDK8, CDK9, CDKN1B, CDX2, CDYL2, CEBPA, CEBPB, CEBPD, CEBPG, CEBPZ, CERS6, CGGBP1, CHAF1A, CHAMP1, CHAT, CHD1, CHD2, CHD3, CHD4, CHD7, CHD8, CIC, CLOCK, COBLL1, CPSF3, CREB1, CREB3, CREB3L1, CREB5, CREBBP, CREM, CRTC2, CRY1, CSDE1, CSF1R, CSNK2A1, CTBP1, CTBP2, CTCF, CTCFL, CTNNB1, CUL4A, CUX1, CXXC1, DACH1, DAXX, DBP, DCP1A, DCP2, DDIT3, DDX11, DDX20, DDX21, DDX39B, DDX5, DEAF1, DEK, DIDO1, DLX6, DMAP1, DMTF1, DNA2, DNMT1, DNMT3A, DNMT3B, DONSON, DOT1L, DPF2, DR1, DRAP1, DTL, DUX4, DZIP1, E2F1, E2F2, E2F3, E2F4, E2F5, E2F6, E2F7, E2F8, E4F1, EBF1, EBF3, EEA1, EED, EGFR, EGR1, EGR2, EHF, EHMT2, ELF1, ELF2, ELF3, ELF4, ELK1, ELK3, ELK4, ELL2, EMSY, EN1, EOMES, EP300, EP400, EPAS1, EPCAM, EPOP, ERCC2, ERCC3, ERCC6, ERCC8, ERF, ERG, ESR1, ESR2, ESRRA, ETS1, ETS2, ETV1, ETV2, ETV4, ETV5, ETV6, EWSR1, EZH2, FANCD2, FANCM, FEZF1, FGFR1, FIP1L1, FLI1, FOS, FOSB, FOSL1, FOSL2, FOXA1, FOXA2, FOXA3, FOXF1, FOXF2, FOXH1, FOXJ2, FOXJ3, FOXK1, FOXK2, FOXL2, FOXM1, FOXN3, FOXO1, FOXO4, FOXP1, FOXP2, FOXP3, FOXP4, FOXS1, FUBP1, FUBP3, FUS, FXR1, FXR2, GABPA, GABPB1, GABPB2, GATA1, GATA2, GATA3, GATA4, GATA6, GATAD1, GATAD2A, GATAD2B, GFI1, GFI1B, GLI2, GLI4, GLIS1, GLIS2, GLYR1, GMEB1, GMEB2, GPN1, GREB1, GRHL1, GRHL2, GRHL3, GTF2A2, GTF2B, GTF2E2, GTF2F1, GTF2I, GTF3A, GTF3C2, GTF3C5, GUCY1B1, GZF1, HAND1, HAND2, HAP1, HAT1, HBP1, HBZ, HCFC1, HDAC1, HDAC2, HDAC3, HDAC4, HDAC6, HDAC8, HDAC9, HDGF, HECTD1, HEMK2, HES1, HES2, HES4, HEXIM1, HEY1, HHEX, HIC1, HIF1A, HINFP, HIRA, HIVEP1, HLF, HLTF, HMBOX1, HMG20A, HMG20B, HMGA1, HMGA2, HMGB1, HMGB2, HMGN1, HMGN3, HMGXB3, HMGXB4, HNF1A, HNF1B, HNF4A, HNF4G, HNRNPC, HNRNPH1, HNRNPK, HNRNPL, HNRNPLL, HNRNPUL1, HOMEZ, HOXA13, HOXA3, HOXA4, HOXA5, HOXA6, HOXA7, HOXA9, HOXB13, HOXB5, HOXB7, HOXB8, HOXC5, HOXC9, HOXD1, HSF1, HSF2, ICE1, ID3, IKZF1, IKZF2, IKZF3, IKZF4, IKZF5, ILF3, ILK, ING2, ING5, INO80, INSM2, INSR, INTS11, INTS12, INTS13, INTS3, IRF1, IRF2, IRF2BP2, IRF3, IRF4, IRF5, IRF8, IRF9, ISL1, ISL2, ISX, JARID2, JDP2, JMJD1C, JMJD6, JRK, JUN, JUNB, JUND, KAT2A, KAT2B, KAT5, KAT7, KAT8, KDM1A, KDM2A, KDM2B, KDM3A, KDM3B, KDM4A, KDM4B, KDM4C, KDM5A, KDM5B, KDM5C, KDM5D, KDM6A, KDM6B, KHSRP, KLF1, KLF10, KLF11, KLF12, KLF13, KLF16, KLF17, KLF3, KLF4, KLF5, KLF6, KLF7, KLF8, KLF9, KMT2A, KMT2B, KMT2C, KMT2D, KRABD5, L3MBTL2, L3MBTL3, LARP7, LBX2, LCOR, LCORL, LDB1, LDB2, LEF1, LEO1, LHX2, LIG4, LIN28B, LIN54, LIN9, LMNA, LMNB1, LMO1, LMO2, LMO3, LMTK3, LRIF1, LRRFIP1, LYL1, MAF, MAF1, MAFB, MAFF, MAFG, MAFK, MAML1, MAML3, MAP1LC3B, MAP2K1, MAPK1, MAPK14, MAX, MAZ, MBD1, MBD2, MBD3, MBD3L2, MBD4, MCM2, MCM3, MCM7, MCRS1, MDM2, MECOM, MECP2, MED1, MED12, MED13, MED16, MED25, MED26, MEF2A, MEF2B, MEF2C, MEF2D, MEIS1, MEIS2, MEN1, METTL14, METTL3, MGA, MGMT, MIER1, MIER2, MIER3, MIF, MITF, MIXL1, MLLT1, MLLT10, MLLT3, MLLT6, MLX, MLXIP, MNT, MNX1, MORC2, MPHOSPH8, MRE11, MSX2, MTA1, MTA2, MTA3, MTF1, MTF2, MTHFD1, MTOR, MXD1, MXD3, MXD4, MXI1, MYB, MYBL2, MYC, MYCN, MYF5, MYH11, MYNN, MYOCD, MYOD1, MYOG, MYRF, MZF1, NAB2, NAIF1, NANOG, NBN, NCAPG, NCAPG2, NCAPH2, NCBP1, NCOA1, NCOA2, NCOA3, NCOA4, NCOA5, NCOA6, NCOR1, NCOR2, NEDD4, NELFA, NELFCD, NELFE, NETO2, NEUROD1, NFAT5, NFATC1, NFATC2, NFATC3, NFE2, NFE2L1, NFE2L2, NFIA, NFIB, NFIC, NFIL3, NFIX, NFKB1, NFKB2, NFKBIZ, NFRKB, NFXL1, NFYA, NFYB, NFYC, NIPBL, NKRF, NKX2-1, NKX2-5, NKX3-1, NME2, NONO, NOTCH1, NPAS2, NPAT, NR0B2, NR1H2, NR1H3, NR1H4, NR2C1, NR2C2, NR2E3, NR2F1, NR2F2, NR2F6, NR3C1, NR3C2, NR4A1, NR5A1, NR5A2, NRF1, NRIP1, NRL, NSD2, NUFIP1, NUP98, NUTM1, OBI1, OGA, OLIG2, ONECUT1, ONECUT2, ORC1, ORC2, OSR2, OTX2, OVOL1, OVOL2, OVOL3, PADI2, PAF1, PARP1, PATZ1, PAWR, PAX5, PAX6, PAX7, PAX8, PAXIP1, PBX1, PBX2, PBX3, PBX4, PBXIP1, PCBP1, PCBP2, PCF11, PCGF1, PCGF2, PDX1, PGR, PHB1, PHB2, PHF19, PHF2, PHF20, PHF21A, PHF5A, PHF8, PHIP, PHOX2B, PHTF2, PIAS1, PIAS4, PITX1, PITX3, PKNOX1, PLAG1, PLRG1, PLSCR1, PML, POGZ, POLR2A, POLR2B, POLR2C, POLR2G, POLR2H, POLR3A, POLR3C, POU2AF1, POU2F1, POU2F2, POU2F3, POU3F2, POU5F1, PPARG, PPP1R10, PRAME, PRDM1, PRDM10, PRDM11, PRDM14, PRDM15, PRDM2, PRDM4, PRDM6, PREB, PRKCQ, PRKDC, PRMT1, PRMT5, PROX1, PRPF4, PSIP1, PSMB5, PSMD1, PTBP1, PTEN, PTTG1, PYGO2, RAD21, RAD51, RAG1, RAG2, RARA, RARB, RARG, RB1, RBAK, RBBP4, RBBP5, RBBP7, RBFOX2, RBL1, RBL2, RBM14, RBM22, RBM25, RBM34, RBM39, RBPJ, RCOR1, RCOR2, REL, RELA, RELB, REPIN1, RERE, REST, RFX1, RFX3, RFX5, RFX7, RFXANK, RFXAP, RHOXF2B, RING1, RLF, RNF2, RORA, RORC, RPA2, RREB1, RUNX1, RUNX1T1, RUNX2, RUNX3, RUVBL1, RXRA, RXRB, RYBP, SAFB, SAFB2, SALL2, SALL4, SAP130, SAP30, SATB1, SATB2, SCML2, SCRT1, SCRT2, SETD1A, SETDB1, SETX, SF3B1, SFPQ, SGF29, SHOX2, SIN3A, SIN3B, SIRT1, SIRT6, SIX1, SIX2, SIX4, SIX5, SKI, SKIL, SKP2, SMAD1, SMAD2, SMAD3, SMAD4, SMAD5, SMAD9, SMARCA1, SMARCA2, SMARCA4, SMARCA5, SMARCB1, SMARCC1, SMARCC2, SMARCE1, SMC1A, SMC3, SMCHD1, SNAI1, SNAI2, SNAPC1, SNAPC2, SNAPC4, SNAPC5, SNIP1, SNRNP70, SOX10, SOX13, SOX17, SOX18, SOX2, SOX21, SOX3, SOX5, SOX6, SOX8, SOX9, SP1, SP110, SP140, SP140L, SP2, SP3, SP4, SP5, SP7, SPDEF, SPEN, SPI1, SRCAP, SREBF1, SREBF2, SRF, SRSF1, SRSF3, SRSF4, SRSF7, SRSF9, SS18, SSRP1, STAG1, STAG2, STAT1, STAT2, STAT3, STAT4, STAT5A, STAT5B, STAT6, SUMO1, SUMO2, SUPT16H, SUPT20H, SUPT5H, SUPT6H, SUZ12, SVIL, TAF1, TAF15, TAF1C, TAF2, TAF3, TAF7, TAF9B, TAL1, TARDBP, TBL1XR1, TBL1Y, TBP, TBPL1, TBX18, TBX2, TBX21, TBX3, TBX5, TBXT, TCEA2, TCF12, TCF21, TCF25, TCF3, TCF4, TCF7, TCF7L2, TCFL5, TDRD3, TEAD1, TEAD2, TEAD3, TEAD4, TEF, TERF1, TERF2, TET1, TET2, TET3, TFAM, TFAP2A, TFAP2C, TFAP4, TFCP2, TFCP2L1, TFDP1, TFDP2, TFE3, TFEB, TGIF2, THAP1, THAP11, THAP12, THAP7, THAP8, THAP9, THRA, THRAP3, THRB, TIGD3, TIGD6, TLE3, TLX1, TOE1, TOP1, TOP2A, TOP2B, TP53, TP53BP1, TP63, TP73, TRAFD1, TRERF1, TRIM22, TRIM24, TRIM25, TRIM28, TRIP13, TRPS1, TRRAP, TSC1, TSC22D2, TSC22D4, TSHZ1, TTF2, TUT4, TWIST1, U2AF1, U2AF2, UBE2I, UBE3A, UBP1, UBTF, UPF1, USF1, USF2, USF3, USP7, VDR, VEZF1, WDR5, WIZ, WRNIP1, WT1, XBP1, XRCC3, XRCC4, XRCC5, XRN2, YAP1, YBX1, YBX3, YEATS2, YEATS4, YY1, YY2, ZBED1, ZBED2, ZBED4, ZBED5, ZBTB1, ZBTB10, ZBTB11, ZBTB12, ZBTB14, ZBTB16, ZBTB17, ZBTB2, ZBTB20, ZBTB21, ZBTB24, ZBTB25, ZBTB26, ZBTB3, ZBTB33, ZBTB37, ZBTB38, ZBTB39, ZBTB4, ZBTB40, ZBTB42, ZBTB43, ZBTB44, ZBTB46, ZBTB48, ZBTB49, ZBTB5, ZBTB6, ZBTB7A, ZBTB7B, ZBTB8A, ZBTB9, ZC3H11A, ZC3H4, ZC3H8, ZEB1, ZEB2, ZFHX2, ZFHX4, ZFP1, ZFP14, ZFP3, ZFP36, ZFP36L2, ZFP37, ZFP41, ZFP42, ZFP62, ZFP64, ZFP69B, ZFP82, ZFP91, ZFX, ZFY, ZGPAT, ZHX1, ZHX2, ZHX3, ZIC2, ZIC5, ZIK1, ZKSCAN1, ZKSCAN5, ZKSCAN8, ZMAT3, ZMAT4, ZMIZ1, ZMYM3, ZMYND11, ZMYND8, ZNF10, ZNF101, ZNF112, ZNF114, ZNF12, ZNF121, ZNF124, ZNF133, ZNF134, ZNF138, ZNF140, ZNF142, ZNF143, ZNF146, ZNF148, ZNF157, ZNF16, ZNF165, ZNF169, ZNF17, ZNF174, ZNF175, ZNF18, ZNF180, ZNF184, ZNF189, ZNF19, ZNF197, ZNF2, ZNF20, ZNF202, ZNF205, ZNF207, ZNF211, ZNF212, ZNF214, ZNF215, ZNF217, ZNF219, ZNF223, ZNF224, ZNF225, ZNF227, ZNF23, ZNF230, ZNF232, ZNF234, ZNF239, ZNF24, ZNF248, ZNF25, ZNF250, ZNF251, ZNF253, ZNF256, ZNF257, ZNF26, ZNF260, ZNF263, ZNF264, ZNF266, ZNF274, ZNF276, ZNF280A, ZNF280B, ZNF280D, ZNF281, ZNF282, ZNF292, ZNF296, ZNF3, ZNF30, ZNF302, ZNF311, ZNF316, ZNF317, ZNF318, ZNF319, ZNF324, ZNF326, ZNF329, ZNF331, ZNF333, ZNF334, ZNF335, ZNF337, ZNF33A, ZNF33B, ZNF34, ZNF341, ZNF343, ZNF350, ZNF354B, ZNF354C, ZNF362, ZNF366, ZNF367, ZNF37A, ZNF383, ZNF384, ZNF391, ZNF394, ZNF395, ZNF397, ZNF398, ZNF404, ZNF407, ZNF41, ZNF414, ZNF416, ZNF423, ZNF426, ZNF430, ZNF432, ZNF433, ZNF436, ZNF44, ZNF441, ZNF444, ZNF445, ZNF446, ZNF449, ZNF451, ZNF460, ZNF462, ZNF473, ZNF48, ZNF483, ZNF484, ZNF485, ZNF486, ZNF488, ZNF490, ZNF501, ZNF503, ZNF507, ZNF510, ZNF511, ZNF512, ZNF512B, ZNF513, ZNF514, ZNF518A, ZNF526, ZNF529, ZNF530, ZNF543, ZNF544, ZNF547, ZNF548, ZNF549, ZNF550, ZNF555, ZNF556, ZNF557, ZNF558, ZNF560, ZNF561, ZNF569, ZNF57, ZNF570, ZNF572, ZNF574, ZNF576, ZNF577, ZNF579, ZNF580, ZNF583, ZNF584, ZNF585B, ZNF586, ZNF589, ZNF592, ZNF596, ZNF597, ZNF598, ZNF600, ZNF607, ZNF608, ZNF609, ZNF610, ZNF614, ZNF615, ZNF616, ZNF619, ZNF623, ZNF624, ZNF626, ZNF629, ZNF639, ZNF644, ZNF646, ZNF652, ZNF654, ZNF660, ZNF664, ZNF674, ZNF677, ZNF678, ZNF680, ZNF687, ZNF691, ZNF692, ZNF695, ZNF697, ZNF7, ZNF700, ZNF701, ZNF703, ZNF704, ZNF707, ZNF709, ZNF710, ZNF711, ZNF713, ZNF717, ZNF737, ZNF740, ZNF750, ZNF75A, ZNF76, ZNF761, ZNF764, ZNF766, ZNF768, ZNF770, ZNF772, ZNF773, ZNF775, ZNF776, ZNF777, ZNF778, ZNF782, ZNF784, ZNF785, ZNF786, ZNF79, ZNF791, ZNF792, ZNF8, ZNF800, ZNF83, ZNF830, ZNF837, ZNF839, ZNF84, ZNF843, ZNF850, ZNF865, ZNF883, ZNF891, ZNF92, ZSCAN12, ZSCAN16, ZSCAN18, ZSCAN20, ZSCAN21, ZSCAN22, ZSCAN23, ZSCAN26, ZSCAN29, ZSCAN30, ZSCAN31, ZSCAN32, ZSCAN4, ZSCAN5A, ZSCAN5C, ZSCAN9, ZXDB, ZXDC, ZZZ3

Column: 41467_2025_62252_MOESM4_ESM.xlsx-Bluemann-gene_sybmol
Genes (9): ALDH1A3, FKBP5, KLK2, KLK3, NKX3-1, PLPP1, PMEPA1, STEAP4, TMPRSS2

Column: 41467_2025_62252_MOESM4_ESM.xlsx-Dong-gene_symbol
Genes (8): AR, FKBP5, FOXA1, GATA2, KLK2, KLK3, SLC45A3, TMPRSS2

Column: 41467_2025_62252_MOESM4_ESM.xlsx-Hieronymus-gene_symbol
Genes (29): ABCC4, ACSL3, ADAM7, AR, CAMKK2, CD200, CENPN, EAF2, ELL2, FKBP5, FOLH1, GLRA2, GNMT, HERC3, KLK2, KLK3, MAF, MAN1A1, MAPRE2, MED28, MPHOSPH9, NDRG1, NKX3-1, PIP4K2B, PMEPA1, TBC1D9B, TMPRSS2, TNK1, ZBTB10

Column: 41467_2025_62252_MOESM4_ESM.xlsx-Nyquist-gene_symbol
Genes (11): ALDH1A3, AR, EIF3B, FKBP5, KLK2, KLK3, NKX3-1, PLPP1, PMEPA1, STEAP4, TMPRSS2

Column: 41467_2025_62252_MOESM4_ESM.xlsx-Tang-gene_symbol
Genes (93): ABCC4, ABHD2, ACACA, ACADSB, ACP3, AKAP9, ALDH6A1, AMD1, ANKZF1, APLN, AR, ARFGEF3, ARHGEF26, ARL1, ATL3, ATOSA, BNIP3, C1QTNF3, CAB39L, CAMKK2, CDK19, CDYL2, CENPN, CHPT1, CROT, DHRS2, DNAJC19, ELL2, FAM162A, FASN, FBXL17, FECH, FKBP5, FOXA1, FYRD1, GREB1, GTF3C6, HEBP2, HERC3, HOMER2, HPGD, IVD, KDM6A, KLK2, KLK3, KLK4, LIMS1, LYPLAL1, MAOA, MBOAT2, MCCC2, MIOS, MPC2, MTARC1, MYO6, NCAM2, NDUFB4, NEDD4L, NFIX, NKX3-1, OGT, PEX10, PLEKHH1, PLPP1, PLPP5, PPP3CA, PRKACB, PRKD1, RASSF3, SIRAL2, SLC25A33, SLC30A4, SLC43A1, SLC45A3, SPATA13, SPON2, STEAP1, STEAP2, STK36, TBCEL, TMEM134, TMPRSS2, TP53INP1, TSC22D3, TTC6, UAP1, UBL3, ULK3, ZBTB10, ZBTB45, ZBTB7B, ZNF331, ZNF614

Column: 41467_2025_62252_MOESM5_ESM.xlsx-3A-Target
Genes (5): AR, FOSL1, FOXA1, SMARCA4, TEAD1

Column: 41467_2025_62252_MOESM8_ESM.xlsx-Fig_1f-transcription_factor
Genes (20): BCL11B, CEBPA, CEBPB, EBF1, EOMES, FOXP3, GATA3, IKZF1, IRF8, KLF4, PAX5, POU2AF1, PRDM1, RUNX1, RUNX3, SPI1, TBX21, TCF3, TCF4, TCF7

Column: 41467_2025_62252_MOESM8_ESM.xlsx-Fig_1g-tf; 41467_2025_62252_MOESM8_ESM.xlsx-Fig_S5-tf
Genes (7): ELK1, GATA3, JUN, MAF, NFATC3, NFKB1, STAT3

Column: 41467_2025_62252_MOESM8_ESM.xlsx-Fig_3g-regulator; 41467_2025_62252_MOESM8_ESM.xlsx-Fig_3i-regulator
Genes (14): AR, BMAL1, CREB1, CTCF, FOXA1, FOXP1, GATA2, HIF1A, HOXB13, MYC, RELA, TCF7L2, XBP1, YY1

Column: 41467_2025_62252_MOESM8_ESM.xlsx-Fig_S7e-regulator; 41467_2025_62252_MOESM8_ESM.xlsx-Fig_S7g-regulator
Genes (11): AR, CTCF, ERF, ERG, FOXA1, FOXP1, GABPA, GATA2, HOXB13, NR3C1, RUNX1
